Source: Rummagene, which extracts columns of genes from supplementary tables. Genes are given as human symbols even where the study used another organism, and not in the table's order.

Genes (5): GAPDH, GFAP, MAP2, SOX2, TUBB3
Column: fbioe-09-591838.nxml--Genes
Caption: the housekeeping gene GAPDH (n = 3). The primer sequences can be found in **Table 1**  Primer sequences used for SYBR® Green chemistry-based qPCRGAPDHSOX2NESTINTUBB3MAP2GFAP

Paper: PMC7928331
